Gene lists read by software from the paper's tables and supplementary files (Rummagene). Names were converted to human gene symbols, whatever the organism studied; row order is not kept.

Genes (972): AARS1, ABCA2, ABCA3, ABCB7, ABCB8, ABCF1, ABCF2, ABLIM1, ABR, ACADM, ACADVL, ACAT1, ACIN1, ACSF3, ADAM15, ADD1, ADGRL2, ADIPOR1, ADRM1, AFDN, AFF2, AGAP3, AGPAT1, AGTPBP1, AHCY, AIFM1, AKAP1, AKAP11, AKAP12, AKAP13, AKAP9, AKNA, AKT2, AKT3, ALMS1, AMBRA1, AMOT, AMPD2, ANAPC5, ANKHD1, ANKLE2, ANKRD11, ANKRD13A, ANKRD17, ANP32A, ANXA11, ANXA6, AP2A2, AP2B1, AP3D1, APBB1IP, APLP2, APP, ARAF, ARAP1, ARHGAP4, ARHGEF1, ARHGEF18, ARHGEF2, ARID1A, ARID1B, ARMC6, ASCC3, ASPM, ATM, ATN1, ATP13A2, ATP13A3, ATP1A1, ATP2A2, ATP5F1C, ATP5PB, ATP6AP1, ATP8B2, ATRN, ATRX, ATXN10, ATXN2L, AUP1, B4GALT3, BACH2, BAG6, BBS1, BCAT1, BCKDK, BCLAF1, BCOR, BCR, BDP1, BIRC5, BIRC6, BLK, BLOC1S5, BLTP2, BOD1L1, BPTF, BRAT1, BRCA1, BRD1, BRD4, BRD8, BRPF1, BRPF3, BSCL2, BSG, BTF3, BTK, BUB1, BUB3, CABIN1, CALD1, CALR, CALU, CAMSAP1, CAMSAP2, CANX, CAP1, CAPN2, CAPRIN1, CAPZB, CCAR2, CCDC47, CCDC88B, CCDC88C, CCNB1, CCNB1IP1, CCNK, CCT3, CCT6A, CCT8, CD19, CD22, CD74, CD79B, CD81, CDC20, CDC25B, CDC42BPA, CDC7, CDCA7, CDK13, CDK16, CDK4, CDK5RAP2, CELSR3, CENPE, CEP350, CERS2, CHAF1A, CHD1L, CHD6, CHTF18, CHTOP, CIZ1, CKAP2, CLASP2, CLCN7, CLK3, CLUH, CMTR1, CNOT10, CNOT3, CNOT9, CNTRL, COG4, COPE, COPG1, COQ8A, CPSF6, CREBBP, CRYBG1, CSDE1, CSNK1G2, CTBP1, CTCF, CTDNEP1, CTNNA1, CTNND1, CTPS1, CUL1, CUL4A, CUL4B, DAXX, DBI, DBN1, DBNL, DCAF1, DCAF11, DCTN1, DDB1, DDX17, DDX24, DDX39A, DDX39B, DDX42, DDX46, DDX54, DEAF1, DGCR2, DHX16, DHX30, DHX34, DIAPH1, DIDO1, DIP2A, DIS3, DIS3L, DNAJC11, DNAJC8, DNM2, DNMBP, DOCK2, DOCK7, DOCK8, DOCK9, DOK3, DPP9, DROSHA, DST, DTL, DUS1L, DUS3L, DVL1, DZIP1, E2F4, ECPAS, EDRF1, EEF1A2, EHBP1L1, EHD1, EHMT1, EHMT2, EI24, EIF2A, EIF2D, EIF3B, EIF4A2, EIF4G1, EIF4G2, EIF4G3, ELL3, ELOVL5, ELP1, ELP2, EMC1, ENAH, ENTREP3, EP400, EPB41L2, EPS15, ERGIC1, ERGIC3, ESD, ESYT2, ETS1, EWSR1, EXO1, EXOC7, EXT2, EZH2, EZR, FAAP100, FADS1, FAF1, FAM120A, FANCA, FANCI, FASTK, FASTKD4, FBH1, FBLN1, FBN2, FCHO1, FDPS, FERMT3, FGFR1, FHL1, FKBP10, FKBP5, FLII, FLNA, FLNC, FLOT1, FNBP1, FNDC3A, FOXK2, FOXRED2, FUBP1, FUBP3, FUS, FXR1, FYN, G3BP1, G6PD, GAA, GAK, GANAB, GAPVD1, GARS1, GART, GBA2, GDI2, GFM1, GGA2, GHITM, GIGYF2, GIT1, GLB1, GLE1, GLMP, GNAI2, GNPAT, GOLM1, GPAA1, GPBP1L1, GPS1, GPS2, GRHPR, GRN, GTF3C1, GTF3C5, GTPBP2, GTPBP4, HBS1L, HCFC1, HDAC1, HDAC6, HDAC7, HDLBP, HEATR1, HERPUD1, HIP1R, HIPK1, HIRA, HIVEP2, HK1, HLA-C, HLA-DMA, HLA-DRA, HLA-G, HM13, HMCES, HMG20B, HMGA1, HMGCR, HMGN1, HNRNPA2B1, HNRNPAB, HNRNPD, HNRNPH3, HNRNPK, HNRNPL, HNRNPU, HNRNPUL1, HP1BP3, HPS4, HSP90AB1, HSPA14, HSPA4, HSPD1, HSPG2, HTATSF1, HTT, HUWE1, HYAL3, IARS1, IBTK, IDH3B, IDH3G, IFI16, IL4R, ILF2, ILF3, INPPL1, INSIG1, INTS1, INTS11, INTS3, INTS7, IPO13, IPO5, IPO7, IQGAP3, IRAK1, IRF4, ISG20L2, ITGAL, ITGB1, ITGB7, ITM2B, ITSN1, IVNS1ABP, JAK1, JPH4, KANSL3, KARS1, KDM2B, KDM5A, KDM5B, KDM5C, KHDRBS1, KIAA0319L, KIDINS220, KIF1A, KIF23, KIF2C, KIF5B, KLC1, KLHDC3, KMT2A, KMT2C, KMT2D, KTN1, LAMA3, LAMA5, LARS1, LAS1L, LBR, LCK, LDHA, LENG8, LMF2, LMO7, LRIG1, LRP1, LRP8, LRPPRC, LRRC41, LRRK1, LTAP1, LTBP1, LTBP4, LTN1, LUC7L2, LZTR1, MACF1, MACROH2A1, MADD, MAGED1, MAGED2, MAGT1, MAN1A1, MAN2A2, MAP4, MAP4K4, MAP7D1, MAP7D3, MAPK3, MAPKAP1, MARF1, MARS1, MAST2, MATR3, MAZ, MBD1, MBNL1, MBTPS1, MCM5, MCM8, MCMBP, MCRS1, MDC1, MDN1, ME2, MED15, MED16, MED25, MEF2D, MEGF8, MEN1, MFN2, MGA, MGAT4B, MIA3, MICAL1, MKI67, MLLT10, MLST8, MLX, MME, MMP24OS, MMS19, MON2, MOV10, MPI, MPRIP, MRPL37, MS4A1, MSH6, MTCL1, MTHFD1L, MTMR1, MTOR, MTR, MTREX, MYBBP1A, MYCBP2, MYH10, MYH14, MYH9, NADK, NASP, NBEAL2, NBR1, NCAPD2, NCAPD3, NCAPG2, NCF4, NCKAP1L, NCOA3, NCOA6, NCSTN, NDC1, NDUFA10, NDUFB11, NELFCD, NELFE, NEO1, NFKB2, NFRKB, NFX1, NIBAN3, NID1, NIN, NIPBL, NLE1, NLRC3, NME1-NME2, NOA1, NOB1, NOL6, NOL8, NONO, NOP2, NOP53, NOP56, NPHP3, NPM1, NRDC, NSD2, NSMF, NUCKS1, NUCLEOLIN, NUMA1, NUP107, NUP133, NUP160, NUP188, NUP210, NUP214, NUP88, NVL, OBSL1, ODF2, OGT, OLA1, OS9, OSBP, OSBPL9, OTUB1, PABPC1, PABPC4, PAF1, PAK4, PALM2AKAP2, PAN2, PAQR4, PARP1, PARP6, PATZ1, PAXIP1, PCBP2, PCDH9, PCED1A, PCM1, PCNA, PCSK6, PDHA1, PDIA3, PDIA6, PDXDC1, PELP1, PES1, PFKL, PFKP, PGM1, PHF12, PHF8, PHGDH, PI4KB, PIEZO1, PIGS, PIGT, PIK3AP1, PITPNM1, PITRM1, PKD1, PKM, PKP4, PLAT, PLCG1, PLK1, PLOD1, PLS3, PLXNB2, PMPCB, PNISR, PNPLA6, PODXL2, POLDIP3, POLE, POLR2A, POLR2B, POLR3E, POLR3H, POMGNT1, POMT1, PPFIA1, PPP1CA, PPP1R12C, PPP6R2, PPP6R3, PPRC1, PQBP1, PRC1, PRCC, PRDM10, PRDM2, PRDX2, PREB, PRMT1, PRMT2, PRMT5, PRP4K, PRPF40A, PRPF8, PRPS1, PRR12, PRR14, PRRC2A, PRRC2C, PSAT1, PSD4, PSIP1, PSMB2, PSMB4, PSMB7, PSME4, PSMF1, PTBP1, PTK2, PTK7, PTMA, PTOV1, PTPMT1, PTPN13, PTPRA, PTPRC, PTPRF, PTPRS, PUM1, PUM2, PYCR2, PYGL, R3HDM1, RAB3GAP1, RAB3GAP2, RABL6, RACK1, RAD23B, RAD50, RADX, RALGAPB, RALGDS, RALY, RANBP3, RANGAP1, RAPGEF1, RAVER1, RB1CC1, RBBP6, RBBP7, RBBP8, RBL2, RBM10, RBM23, RBM26, RBM3, RBM33, RBM39, RBM42, RCC1, RCC2, RCSD1, RDH11, REPS1, RERE, REV3L, RFC1, RHOA, RHOBTB2, RIC1, RNF123, RNF167, RNF187, RNF20, RNF213, RNF31, RNF40, RNPEP, ROBO1, RPL10, RPL10A, RPL23, RPL3, RPL35, RPL4, RPL5, RPLP0, RPN2, RPRD1A, RPS12, RPS16, RPS24, RPS4X, RPS6KA1, RPS8, RRBP1, RRP12, RUBCN, RUBCNL, SAP130, SARM1, SARS1, SART1, SBF1, SCAP, SCARB1, SCML1, SCRIB, SDF4, SEC13, SEC16A, SEC24C, SEC31A, SEMA4A, SENP6, SEPTIN6, SEPTIN8, SERBP1, SERF2, SERINC1, SERINC3, SETD1A, SETDB1, SF1, SF3B2, SF3B3, SFPQ, SGSM3, SH3GLB2, SH3KBP1, SIPA1L2, SLC12A4, SLC25A11, SLC25A3, SLC29A1, SLC2A1, SLC2A5, SLC39A14, SLC3A2, SLC44A1, SLC7A1, SLIT2, SLTM, SMARCA1, SMARCA4, SMARCB1, SMARCC2, SMC1A, SMC2, SMG1, SMG5, SMG6, SMG7, SNRNP200, SNRPB, SNX5, SON, SPAG9, SPART, SPDL1, SPEN, SPTBN1, SQSTM1, SRCAP, SREBF1, SRP68, SRPRA, SRRM1, SRRM2, SRRT, SRSF11, SRSF3, SRSF7, SSR2, SSR4, STAG2, STAG3, STAU1, STIM2, STK24, STMN1, STOML2, STRBP, STXBP6, SUGP2, SULF2, SUMF2, SUN1, SUPT6H, SURF4, SYK, SYNCRIP, SYNE1, SYNE2, SYVN1, SZT2, TAB2, TACC3, TADA3, TAGLN2, TALDO1, TARS2, TASOR, TASOR2, TBC1D4, TBCD, TCF19, TCF25, TCF3, TCOF1, TFDP1, THADA, THOC2, TIAM2, TICRR, TJP1, TJP2, TLE4, TLN1, TM9SF2, TMEM131L, TMEM214, TMEM259, TMEM94, TMPO, TNIP1, TNK2, TNPO3, TNXB, TONSL, TOP2A, TP53, TPGS2, TPR, TPT1, TPX2, TRA2B, TRABD, TRANK1, TRAPPC10, TRIM14, TRIM24, TRIM28, TRIO, TRIP12, TROAP, TRRAP, TSC2, TTC17, TTC7A, TTI1, TTLL12, TTN, TUBGCP2, TUT4, TUT7, TYMS, U2AF1, UBA1, UBAP2, UBAP2L, UBE2O, UBE3C, UBE4B, UBQLN1, UBR4, UBR5, UBTF, UCHL1, USF2, USO1, USP10, USP11, USP19, USP21, USP24, USP33, USP39, USP47, USP48, USP5, USP7, USP9X, UTP14A, UTP4, UTRN, VARS2, VAT1, VCAN, VCP, VEZT, VIM, VPS13A, VPS13B, VPS13D, WAC, WARS1, WASF1, WDFY4, WDR1, WDR26, WDR3, WDR6, WDR62, WIPF1, WIZ, WLS, WNK1, WNK2, XPNPEP1, XPO1, XPO5, XPOT, XRCC5, YBX1, YBX3, YEATS2, YIF1A, YIPF3, YLPM1, YME1L1, YTHDF2, ZC3H13, ZC3H14, ZC3H15, ZC3H18, ZDHHC8, ZFC3H1, ZFR, ZMIZ1, ZMYM3, ZNF207, ZNF384, ZNF638, ZNF687, ZNF777, ZRANB2, ZWINT, ZYX, ZZZ3
Column: gkq041_nar-01485-met-k-2009-File013.csv--gene
Caption: [Supplementary Data]

Genes (23): APP, CCT3, CPSF6, CSDE1, EFHD2, EIF4G2, GANAB, IPO7, KIF2C, MDC1, MPI, MPRIP, MSH6, NIN, NONO, NRDC, NSD2, PKM, PSAT1, RCC1, STAG2, TCF3, WNK1
Column: gkq041_nar-01485-met-k-2009-File014.xls-Sheet1-ID
Caption: [Supplementary Data]

Genes (23): APP, CCT3, CPSF6, EFHD2, EIF4G2, GANAB, IPO7, KIF2C, MDC1, MPI, MSH6, NIN, NONO, NRAS, NRDC, NSD2, PKM, PRRC2B, PSAT1, RCC1, STAG2, TCF3, WNK1
Column: gkq041_nar-01485-met-k-2009-File014.xls-Sheet1-Symbol
Caption: [Supplementary Data]

Genes (53): ADRM1, ALDH5A1, APP, CCT3, CCT6A, CCT8, COPE, CTPS1, DIS3, DUS1L, EIF2A, EIF3L, FXR1, GANAB, HDAC1, ILF2, IPO7, KHSRP, KPNB1, LDHA, LRPPRC, MATR3, MBTPS1, MDC1, MKI67, MPI, NASP, NCAPD2, NONO, NOP53, NRAS, NRDC, NSD2, NUP210, PFKL, PKM, PRPF40A, PRPF8, PRRC2B, PSAP, PSAT1, RACK1, RCC1, SF3B2, SFPQ, SMARCA4, STAG2, TCF3, TCOF1, TM9SF2, TXNDC5, UPF1, WNK1
Column: gkq041_nar-01485-met-k-2009-File011.xls-Sheet1-symbol
Caption: [Supplementary Data]

Genes (55): ADRM1, ALDH5A1, APP, BLOC1S5, CCT3, CCT6A, CCT8, COPE, CSDE1, CTPS1, DIS3, DUS1L, EIF2A, EIF3L, FXR1, GANAB, HDAC1, ILF2, IPO7, KHSRP, KPNB1, LDHA, LRPPRC, MARS1, MATR3, MBTPS1, MDC1, MKI67, MPI, MPRIP, NASP, NCAPD2, NONO, NOP53, NRDC, NSD2, NUP210, PFKL, PKM, PRPF40A, PRPF8, PSAP, PSAT1, RACK1, RCC1, SF3B2, SFPQ, SMARCA4, SRCAP, STAG2, TCF3, TCOF1, TM9SF2, UPF1, WNK1
Column: gkq041_nar-01485-met-k-2009-File011.xls-Sheet1-gene
Caption: [Supplementary Data]

Genes (15): EIF2A, EIF4A1, ILF3, LARP4B, MDC1, MKI67, NASP, NRAS, PKM, PPP3CB, QKI, RCC1, SUPT4H1, UPF1, WNK2
Column: gkq041_nar-01485-met-k-2009-File016.xls-Sheet1-symbol
Caption: [Supplementary Data]

Genes (16): CSDE1, EIF2A, EIF4A1, ILF3, LARP4B, MDC1, MKI67, NASP, PKM, PPP3CB, QKI, RCC1, RNF43, SRCAP, UPF1, WNK2
Column: gkq041_nar-01485-met-k-2009-File016.xls-Sheet1-gene
Caption: [Supplementary Data]

Genes (355): ABHD3, ACLY, ADAR, ADNP, AGBL5, AKT1, ALDH5A1, ALDOA, ALYREF, AMFR, AMZ2, ANKHD1, AP1S2, AP2A1, AP3S2, APBB3, APEH, ARAP1, ARGLU1, ARID1A, ARL6IP4, ASNS, ASXL1, ATP1A1, ATP5MC2, ATP5PF, ATRIP, ATXN2L, AURKAIP1, B4GALT1, BAZ1A, BAZ1B, BBS1, BCAP29, BLOC1S5, BLTP3A, BMP7, BSCL2, BSG, CABIN1, CAP1, CARM1, CAST, CBX6, CCAR1, CCNI, CCT7, CD81, CDCA5, CDCA7, CDKN2A, CDKN2C, CDT1, CDV3, CENPA, CFAP119, CHCHD2, CHLSN, CHMP2A, CLSTN1, CLUH, CMTM7, CNOT11, COMMD9, CORO1B, COX7A2, CPSF7, CSDE1, CSNK2A2, CTBP1, CTDSP2, CTNND1, CUL1, CYFIP2, DCAF10, DCAKD, DDHD1, DENND4B, DMAP1, DNAAF5, DNAJB11, DNM2, DNMT1, DPH1, E2F1, EEF1A1, EEF1D, EIF2A, EIF2AK1, EIF3A, EIF3B, EIF3E, EIF3G, EIF4A1, EIF4G1, EIF4G2, ENO1, EPB41L2, EZH2, FADS1, FANCA, FANCD2, FBH1, FDFT1, FEZ2, FKBP4, FNBP1, FOXK2, FYN, GANAB, GNB1, GNPAT, GPS1, GRK2, GRSF1, GSK3A, GSPT1, GTF3C2, HADHA, HADHB, HCFC1, HDGF, HEMK1, HLA-G, HLTF, HNRNPA1, HNRNPA2B1, HNRNPH1, HNRNPK, HNRNPL, HNRNPUL1, HPS1, HSD17B1, HSP90AA1, HSP90B1, HSPA5, HSPA9, HUWE1, HYAL3, IFT80, IGF2BP1, ILF2, ILF3, IMPDH2, ING1, INPP5E, INSIG1, IP6K2, IPO13, IPO5, JAK1, KCMF1, KDM2A, KHSRP, KPNB1, LAMP1, LARP4B, LCOR, LDHA, LHPP, LTBP4, LUC7L2, LUC7L3, MACF1, MAGED1, MAN2B1, MAP4, MARS1, MAZ, MBNL1, MCL1, MCM4, MCM5, MCM7, MCMBP, MDC1, MIB2, MKI67, MTA1, MTERF4, MXD4, NACA, NAP1L1, NASP, NDUFV3, NKRF, NME1-NME2, NOA1, NOP14, NPM1, NR2F6, NUP133, NUP210, ODC1, OS9, P2RX5, P4HB, PA2G4, PABIR2, PABPC4, PAF1, PALM2AKAP2, PARP1, PAWR, PCBP2, PHF10, PHF3, PIAS4, PITPNA, PKM, PLEKHG2, POLD1, POLR2A, PPIA, PPP3CB, PPP6R1, PQBP1, PRDM2, PRKAR1A, PRKD3, PRR14, PRRC2C, PTMS, PTPN18, PXMP2, QKI, RABL6, RACK1, RAD23B, RAN, RBBP7, RBL2, RBM26, RBM38, RBM39, RCC1, RCC2, RECQL5, RNF138, RNF220, RNF31, RNF43, RPL12, RPL23, RPL3, RPL32, RPL35, RPL37, RPL38, RPL4, RPL5, RPLP0, RPLP2, RPRD1A, RPS12, RPS15, RPS2, RPS21, RPS24, RPS4X, RPS5, RPS9, RPSA, SARS1, SCD, SEC63, SEPTIN2, SEPTIN9, SET, SETD6, SFPQ, SGO1, SLC16A1, SLC29A2, SLC35E2B, SLC39A8, SLC3A2, SLC71A2, SMAP2, SMARCA4, SMARCB1, SMC4, SNRNP200, SNX15, SOAT1, SOD1, SPAG5, SPEN, SPG21, SPNS1, SPTAN1, SRCAP, SREBF2, SRM, SRRM2, SRSF10, SRSF3, STIM2, STK24, STMN1, STRBP, STT3B, TBC1D4, TCAIM, TCERG1, TFDP1, TLN1, TMED5, TMEM123, TMUB1, TNPO2, TNPO3, TOLLIP, TOMM20, TOP1, TOP2A, TPT1, TRA2B, TRAF7, TRAP1, TRPS1, TSC22D3, TSEN15, TSG101, TUBA1B, TUBA8, UBA1, UBE2J1, UBE2K, UBE2R2, UBTF, UPF1, URI1, USP1, VDAC2, VIRMA, WDR4, WDR43, WDR5, WDR81, WIPF1, WNK2, WTAP, XPO1, XPO6, XPOT, YBX1, YIPF2, YLPM1, YWHAZ, ZFAND5, ZFAT, ZKSCAN8, ZNF276, ZNF687
Column: gkq041_nar-01485-met-k-2009-File015.tsv--ENSEMBL_ID
Caption: [Supplementary Data]

Genes (345): ABHD3, ACLY, ADAR, ADNP, AGBL5, AKT1, ALDH5A1, ALDOA, ALYREF, AMFR, ANKHD1, AP1S2, AP2A1, AP3S2, APEH, ARID1A, ARL6IP4, ASNS, ASXL1, ATP1A1, ATP5MC2, ATP5PF, ATXN2L, AURKAIP1, B4GALT1, BAZ1A, BAZ1B, BBS1, BCAP29, BLTP3A, BMP7, BSG, CAP1, CARM1, CAST, CBX6, CCAR1, CCNI, CCT7, CD81, CDCA5, CDCA7, CDKN2A, CDKN2C, CDT1, CDV3, CENPA, CHCHD10, CHCHD2, CHMP2A, CLIC1, CLSTN1, CMTM7, CNOT11, COMMD9, COX7A2, CSNK2A2, CTBP1, CTDSP2, CTNND1, CUL1, CYFIP2, DCAF10, DCAKD, DDHD1, DENND4B, DMAP1, DNAAF5, DNAJB11, DNM2, DNMT1, DPH1, E2F1, EEF1A1, EEF1D, EEF1G, EIF2A, EIF2AK1, EIF3A, EIF3B, EIF3E, EIF3G, EIF4A1, EIF4G1, EIF4G2, ENO1, EPB41L2, EZH2, FADS1, FANCA, FANCD2, FBH1, FDFT1, FEZ2, FKBP4, FNBP1, FOXK2, FYN, GANAB, GNB1, GNPAT, GPS1, GRK2, GRSF1, GSK3A, GSPT1, GTF3C2, HADHA, HADHB, HCFC1, HDGF, HEMK1, HLA-B, HLA-G, HLTF, HNRNPA1, HNRNPA2B1, HNRNPH1, HNRNPK, HNRNPL, HNRNPUL1, HNRNPUL2, HPS1, HSD17B1, HSP90AA1, HSP90B1, HSPA5, HSPA9, HUWE1, IFRD2, IFT80, IGF2BP1, ILF2, ILF3, IMPDH2, ING1, INPP5E, INSIG1, IP6K2, IPO13, IPO5, IRF9, JAK1, KCMF1, KDM2A, KHSRP, KPNB1, LAMP1, LARP4B, LAT, LCOR, LDHA, LTBP4, LUC7L2, MACF1, MAGED1, MAN2B1, MAP4, MAZ, MBNL1, MC1R, MCL1, MCM4, MCM5, MCM7, MCMBP, MDC1, MEF2B, MIB2, MKI67, MTA1, MTERF4, MXD4, NACA, NAP1L1, NASP, NDUFV3, NKRF, NME1, NOA1, NOP14, NPM1, NR2F6, NRAS, NUP133, NUP210, ODC1, P2RX5, P4HB, PA2G4, PABIR2, PABPC4, PAF1, PALM2AKAP2, PARP1, PAWR, PCBP2, PEX26, PGAM5, PHF10, PHF3, PIAS4, PITPNA, PKM, PLEKHG2, POLD1, POLR2A, PPIA, PPP3CB, PPP3R1, PPP6R1, PQBP1, PRDM2, PRKAR1A, PRKD3, PRKDC, PRR14, PRRC2C, PTMS, PTPN18, PTPRCAP, QKI, RABL6, RACK1, RAD23B, RAN, RBBP7, RBL2, RBM26, RBM38, RBM39, RCC1, RCC2, RECQL5, RNF138, RNF220, RPL12, RPL23, RPL3, RPL32, RPL35, RPL37, RPL38, RPL4, RPL5, RPLP0, RPLP2, RPS12, RPS15, RPS2, RPS21, RPS24, RPS4X, RPS5, RPS9, SCD, SEC63, SET, SETD6, SFPQ, SGO1, SLC16A1, SLC29A2, SLC35E2B, SLC39A8, SLC3A2, SLC71A2, SMAP2, SMARCA4, SMARCB1, SMC4, SNRNP200, SNX15, SOAT1, SOD1, SPAG5, SPEN, SPG21, SPTAN1, SRA1, SREBF2, SRM, SRRM2, SRSF10, SRSF3, STARD10, STIM2, STK24, STMN1, STRBP, STT3B, SUPT4H1, TBC1D4, TCAIM, TCERG1, TFDP1, TLN1, TMED5, TMEM123, TMUB1, TNPO2, TNPO3, TOLLIP, TOMM20, TOP1, TPT1, TRA2B, TRAF7, TRAP1, TREX1, TRPS1, TSC22D3, TSEN15, TSG101, TUBA1B, TXNDC5, UBA1, UBE2J1, UBE2K, UBE2R2, UBTF, UPF1, URI1, USP1, VDAC2, VIRMA, WDR4, WDR43, WDR5, WDR81, WIPF1, WNK2, WTAP, XPO1, XPO6, XPOT, YBX1, YIPF2, YLPM1, YWHAZ, ZFAND5, ZFAT, ZKSCAN8, ZNF276, ZNF687
Column: gkq041_nar-01485-met-k-2009-File015.tsv--Gene_symbol
Caption: [Supplementary Data]

Paper: PMC2879520
